Gene lists read by software from the paper's tables and supplementary files (Rummagene). Names were converted to human gene symbols, whatever the organism studied; row order is not kept.

Genes (7): P2RX7 P2RX5 P2RX2 P2RX1 P2RX3 P2RX6 P2RX4
Column: cancers-12-02342.nxml--Corresponding_Proteins
Caption: (Ozyme, France) and CFX CONNECT (Bio-rad, Marnes-la-Coquette, France). All primers sequences are described in **Table 1**  Sequences of conventional Polymerase Chain Reactions (PCR) and quantitative Polymerase Chain Reactions (qPCR) primers and expected amplicon sizeP2X1P2X2P2X3P2X4P2X5P2X6P2X7E-Cadherinβ-GlucuronidaseSnail1TwistZeb1ZO1

Paper: PMC7565976
